Paper: PMC8063461
Gene lists read by software from the paper's tables and supplementary files (Rummagene). Names were converted to human gene symbols, whatever the organism studied; row order is not kept.

Column: 12957_2021_Article_2231.nxml--Unnamed_0
Caption: The relationship between MT**1**  The relationship between MT1L expression and typical markers of immune cells was analyzed with the TIMER database (*p<0.05, **p<0.01, ***p<0.001)DescriptionCD8+T cellCD8BT cell (general)CD3ECD2B cellCD79AMonocyteCD115(CSF1R)TAMCD68IL10M1 macrophageCOX2(PTGS2)M2 macrophageVSIG4MS4A4ANeutrophilsCD66b(CEACAM8)Natural killer cellKIR2DL3KIR2DL4KIR3DL1KIR3DL2KIR3DL3KIR2DS4Dendritic cellHLA-DQB1HLA-DPA1BDCA-4(NRP1)CD11c(ITGAX)Th1STAT4STAT1IFN-γ(IFNG)TNF-α(TNF)Th2STAT6STAT5AIL13TregIL2RACD39(ENTPD1)TGFβ(TGFB1)T cell exhaustionCTLA4LAG3TIM-3(HAVCR2)GZMB
Genes (26): CD2, CD3E, CD68, CD79A, CD8B, CTLA4, GZMB, HLA-DPA1, HLA-DQB1, IL10, IL13, IL2RA, KIR2DL3, KIR2DL4, KIR2DS4, KIR3DL1, KIR3DL2, KIR3DL3, LAG3, MS4A4A, STAT1, STAT4, STAT5A, STAT6, STIM1, VSIG4
